Source: Rummagene, which extracts columns of genes from supplementary tables. Genes are given as human symbols even where the study used another organism, and not in the table's order.

Genes (18): DLC1 PEBP1 MAP2K4 KDM1A MED23 CD44 TXNIP AKAP12 CD82 ARHGDIB DRG1 CDH1 CDH11 GAS1 RRM1 KLF17 BRMS1 DCC
Column: v1.xml-Table_1-Metastasis_suppressor

Paper: PMC3910084
